Source: Rummagene, which extracts columns of genes from supplementary tables. Genes are given as human symbols even where the study used another organism, and not in the table's order.

Genes (31): TNFRSF10B, FOXN4, PLIN5, POU5F1, RNASEL, LMO4, FBXO22, RRM2B, OLIG2, CDKN1A, CROCC2, PDE8B, TNNC2, TP53TG3E, ISCU, TCEAL6, SESN1, ABL2, OLIG1, THSD1, NDRG2, CHRND, MYOG, ZNF676, ADGRG7, PAQR4, TBX5, PCDH12, TMSB15B, DACH2, PTCHD4
Column: 41467_2023_37630_MOESM4_ESM.xlsx-S3_DEG_panALS-Table_S3_Differential_gene_expression_results_from_pan_ALS_versus_control_iPSNs
Caption: Our database search strategy identified **1**  Supplementary Data 1-14

Genes (30): NDRG2, ZNF676, ADGRG7, PCDH12, RNASEL, ISCU, CROCC2, PDE8B, RRM2B, ABL2, OLIG2, CHRND, TP53TG3E, TBX5, FOXN4, DACH2, TNNC2, PTCHD4, CDKN1A, TNFRSF10B, LMO4, TMSB15B, MYOG, SESN1, PLIN5, THSD1, PAQR4, FBXO22, OLIG1, POU5F1
Column: 41467_2023_37630_MOESM4_ESM.xlsx-S3_DEG_panALS-Unnamed_1
Caption: Our database search strategy identified **1**  Supplementary Data 1-14

Genes (298): FOXO1, JUND, ZNF740, PRDM14, ZNF217, TWIST1, ETV6, E2F7, SATB1, REST, ERG, HBP1, CTCF, OTX2, BATF, TBP, TP53, NCOA2, FOXP1, JUN, USF2, MYCN, ZC3H8, TP73, RUNX1, E2F2, ESR2, AR, CEBPE, REL, MYC, GATA4, NFYB, E2F3, CREM, MAFF, HOXA9, CEBPD, GATA3, PRDM1, THAP1, GATA1, HIC1, RARG, NFE2L2, SRF, TBX21, NFYA, TGIF2, FOXP2, TEAD4, MEIS2, ATF3, ZNF584, SP4, NRF1, KLF13, PBX3, ZHX2, POU4F2, ETS2, ZNF274, BCL11A, HNF4G, SOX13, NR2F2, PDX1, ZEB1, TCF12, LHX4, SOX6, RBPJ, JUNB, RXRG, STAT6, MYB, ELK1, NFIC, PROX1, PAX5, ATF4, MBD2, BACH2, MBD1, FOS, NR4A1, NR1H2, LHX2, CEBPB, CDX2, FOSL2, NR1H4, FOXL2, E2F1, TEAD2, HNF1B, FOXK2, PPARG, RELA, ETS1, FOXK1, SOX11, HINFP, KMT2A, THAP11, MEF2A, CLOCK, CUX1, HNF1A, SNAPC4, LEF1, ZNF263, FOXA2, FLI1, PKNOX1, ZNF197, RFX2, SMAD4, E2F5, NR2F1, HNF4A, KLF9, DEAF1, TCF4, KLF5, STAT1, MAFG, SIX5, ZNF592, E2F4, MNT, STAT5B, MITF, MXI1, TFAP4, GLI2, RFX1, AHR, YY1, SPIB, KMT2B, YBX1, HMBOX1, FOSL1, ETV4, NR3C1, ELF3, TFDP1, ZFX, ASCL1, RELB, MYBL2, PAX8, HOXB13, MAZ, MEIS1, IRF2, PAX6, NR2F6, CREB3L1, GATA2, GRHL2, MYOD1, BACH1, ARID3A, BCL6, CREB3, KDM5B, EPAS1, CTCFL, RARB, IRF9, SIX2, ZNF24, KLF4, SOX2, MAX, HIF1A, NANOG, CEBPG, GABPA, RXRA, XBP1, NCOA3, KLF1, SMAD1, MAFK, EHF, SPI1, ZBED1, EOMES, PBX2, NFATC2, NR2C2, STAT4, ZNF384, POU2F1, MEF2C, HSF1, NR1I2, MAF, NFKB1, ARID2, KLF3, SOX9, IRF1, PGR, ZBTB11, NFATC1, RUNX3, IKZF1, TCF7L2, IRF4, NFKB2, ZNF143, FOXM1, SREBF1, NFE2L1, TCF7L1, FOXA1, KLF6, EBF1, PPARA, BMAL1, RUNX2, SP2, ATF6, ESRRA, RARA, TFAP2A, ZHX1, ELF5, SP1, GLI1, NR5A1, SNAI2, ZKSCAN1, POU2F2, ZBTB33, ZNF639, GFI1B, RFX5, ZEB2, USF1, ATF7, NCOA1, IRF8, TEAD1, SMAD5, E2F6, TCF3, STAT5A, ONECUT1, NEUROD1, HHEX, TFAP2C, ARNT, GATA6, ATF2, TAL1, NFE2, ELK4, IRF3, SP3, HES1, ZNF644, CREB1, SREBF2, STAT2, MEF2B, ESR1, EGR1, STAT3, FOXO4, VDR, POU5F1, SOX10, FOXO3, NR5A2, SMAD3, ZBTB7A, NR1H3, DUX4, SNAI1, ATF1, CEBPA, TCF7, RXRB, MAFB, BHLHE40, BHLHE22, ETV1, TP63, ELF1, WT1, LYL1, FOXJ2, HOXB7
Column: 41467_2023_37630_MOESM4_ESM.xlsx-S4_panALS_TFs-Table_S4_Transcription_factor_activities_inferred_with_Dorothea_in_ALS_versus_control_meta-analysis
Caption: Our database search strategy identified **1**  Supplementary Data 1-14

Genes (12): PLIN5, ISCU, PTCHD4, FBXO22, CDKN1A, RNASEL, RRM2B, OLIG2, PAQR4, SESN1, OLIG1, CROCC2
Column: 41467_2023_37630_MOESM4_ESM.xlsx-S7_Postmortem_iPSN_overlap-gene_name; 41467_2023_37630_MOESM4_ESM.xlsx-S7_Postmortem_iPSN_overlap-gene_id
Caption: Our database search strategy identified **1**  Supplementary Data 1-14

Genes (149): FLRT3, CFLAR, EIF2B4, TRAPPC5, MRPS14, TENM3, SREK1, CARD8, NBPF15, RBM26, ADGRL1, PTGR1, PDLIM2, MTA1, SUGT1, LIN54, SNCAIP, HCFC1R1, SS18, PNPLA6, PCM1, CASP2, GIT1, ITPRID2, NCOR2, TOX3, HSD11B1L, ZFX, SETD4, CEP78, TOP6BL, MRRF, OSBPL1A, RABL2A, PRKACB, SLC37A3, ENOX2, FYRD1, PPP6R2, TPD52, RALGAPB, DNM2, PRKRIP1, POLDIP3, HERC4, SVIL, ZER1, POLM, ZMYM4, PI4KB, MRPL51, CERS5, PTBP3, CCM2, ADGRL2, UBP1, THUMPD2, METTL22, CEP290, PLEKHA6, MTERF1, ZBTB8A, HLA-B, CSNK1G3, HOXC4, CARD19, SAT2, TYW5, ZNF232, RPS9, WDR27, DEF8, ZSCAN29, SLC35B3, AGAP1, SGCE, GOLGA6L9, PRR3, PLEC, ZNF589, SEMA4F, SEC14L1, TPD52L2, RPS6KB2, TVP23C-CDRT4, PAN3, ZNF841, TMEM260, CAMK2B, HDAC1, CBR4, PPFIBP1, DMTN, P3H3, ECPAS, TVP23C, TMCC1, MAP3K4, ZSWIM7, ZNF106, PPIL2, EXOC6B, RAPGEF1, SPOCK3, TRIM35, HOOK3, SLC7A6, OBSL1, ILKAP, DELE1, BCL2L13, ZNF708, RAB5IF, STOML1, LEMD1, CYTH1, ANKRD10, MRPL33, DEMA1, TPTEP2-CSNK1E, PPP6R3, STAU2, CSNK1G1, CEP95, KIF1B, ATP11C, SLC25A29, RELCH, SYNJ1, YTHDC2, ATG9A, SGSH, SRGAP3, GLI4, PMS1, ZC3H13, ROBO2, NRXN1, THOC1, HUWE1, TAF1C, NRXN2, MGRN1, UCKL1, R3HDM1, CADM1, ZNF846, P4HA2, HES4
Column: 41467_2023_37630_MOESM4_ESM.xlsx-S9_Splicing_iPSMN-gene_name; 41467_2023_37630_MOESM4_ESM.xlsx-S9_Splicing_iPSMN-gene_id
Caption: Our database search strategy identified **1**  Supplementary Data 1-14

Genes (18): TTC32, NDUFAF2, ARHGEF4, TVP23C-CDRT4, SIDT2, ILKAP, DNAJC17, PLEC, CNOT3, NRXN3, ANKRD10, FBXW7, ECPAS, SRRM1, SRSF10, CCDC169-SOHLH2, SFXN2, SREK1
Column: 41467_2023_37630_MOESM4_ESM.xlsx-S10_Splicing_iPSMN_subgroups-gene_name
Caption: Our database search strategy identified **1**  Supplementary Data 1-14

Genes (416): TACC1, DPYSL4, JAKMIP3, MCRIP2, MFSD6, ATG13, EVL, ZNF507, ARFGAP1, TYK2, SNX22, KIF21A, ZMAT5, BEST1, DAB2IP, INTS10, RIF1, CAMTA1, RNF149, SH3YL1, LDB2, THEMIS2, GGNBP2, EI24, EVI5L, ARHGEF7, NFASC, GK5, RBPJ, WDFY3, FARP2, NEK1, CLASP2, CCNL1, CEP89, FLNB, MAP3K3, FGD4, ADA2, PKD1, IFTAP, NRXN3, ERMAP, RHOF, TNS1, APLP2, GUK1, GRIN1, DAZAP1, MACF1, NEO1, ADD1, ANKRD36C, HMGN3, APBB3, ARHGEF1, AP1G1, USP54, CACTIN, TSTD3P, OPA1, LRCH3, ZNF532, MFSD11, DIP2A, CTSB, SMIM29, ARHGAP39, SRRM2, TMTC4, MACROH2A1, GARNL3, MYADM, NCAM1, CYP2J2, SNAP91, PCDHGC5, EPB41L2, IFFO1, PLEKHA1, TPCN2, LRP8, FGFR2, GLUL, SLC6A9, PAN3, SCARB1, TMEM25, CARNS1, CTDP1, TMEM175, CKMT2, PTS, GMPR2, KALRN, BAHCC1, PLEKHH1, NPIPB5, SHROOM1, LSS, WNK2, MYO9A, WIPF1, MRTFB, MGRN1, EGFL7, GTF2I, TMEM134, SEMA6A, ACTN4, ZNF226, GPM6B, OFD1, C12orf76, FOXP4, PLSCR4, TNS3, KCTD17, SERP2, CBS, JMJD1C, TRABD, TMEM69, TMEM50B, DMAC2L, CTNND2, PGS1, GTF3C5, FEZ2, PEX5, AP1AR, PIGN, ARSA, LRRC8A, BOC, PAXX, AP3D1, RTN4, BAIAP2, ANK2, ZFYVE16, RUBCN, ADAM22, RUFY2, TBC1D9B, DPF2, SLC35F5, ZNF146, MCCC1, ZFYVE28, CRTC1, VGLL4, SYNJ1, ARHGAP17, DPP7, ACAP3, XPO6, NAGLU, SPATA13, NBPF11, SLC25A13, PPFIA1, APTX, ACOX3, RAB40B, TANC2, SRSF5, ANAPC5, MYO9B, TXNL4B, COMMD5, ZNF160, SYNGR1, MTMR1, SMC6, SUGP2, EPB41L1, ENOPH1, AZIN2, TP53TG5, NOS1AP, PPHLN1, ZNF559-ZNF177, PPP1R3E, KCNAB2, TMEM235, VPS13C, PSD3, ACADVL, MINK1, SLC11A1, R3HCC1, AOPEP, IKBKB, MYH14, ZNF516, CEP164, ZNF638, SLCO1A2, AGAP3, DOP1A, NPL, SENP7, SH3TC1, RAPGEF3, KIRREL3, ILKAP, TM9SF4, RIMBP2, LRRFIP2, WASHC2C, SRCIN1, PTPRC, DTX4, DOCK10, RAF1, CD22, IQSEC2, GRAMD1A, ARHGAP33, PEX1, CCDC14, PDZD4, SYNJ2, SH3TC2, TMEM141, DPYD, FRYL, DENND3, R3HDM2, POU6F1, ACLY, AKAP8L, ATP13A3, NACC2, RAPGEF4, PLEKHA6, NAV3, TJAP1, FMNL3, ELMO1, PRUNE2, AHNAK, USP48, MYO18A, PIP5K1C, DYNC1I1, SPART, RPAIN, CERT1, IL10RB, VEZT, PHKB, KIF1B, ATP2C1, EXOC7, LRRC37B, TCF20, PXN, PDLIM7, INF2, MAN2A2, LMBR1L, FBXW11, AHNAK2, TEP1, SYNRG, TPD52L2, FRMD5, RNF123, HYDIN, POGZ, GAL3ST1, MMP24OS, CTTNBP2, TRPT1, AP1B1, ZNF83, AP2A1, SLC35D2, MARK4, ANKRD44, ZNF384, ACSL1, PCSK6, ACSBG1, FSD1L, ELF1, GSTM2, EVI5, CHCHD7, RAD52, KANSL3, CSRNP2, CDC37, ANAPC4, SLC35H1, NCOR2, ATP9B, SLC38A10, KIF3A, TSNAX, KAT7, ELP2, EP400, S100A16, MTUS1, FKBP8, COL16A1, MS4A7, IL17RC, TPM3, PTPRS, INO80E, MGAT1, PIGG, LIMK2, OS9, NAP1L4, HHATL, ACSF3, EXOC1, MKNK2, CYTH1, D2HGDH, TANGO2, ATXN1, NFYB, MBOAT7, CNOT3, LUC7L3, HLA-DMA, HDAC4, WIPI1, AKAP17A, EPHX2, UVSSA, ASPH, PPP1R3F, TTC7A, UGGT2, LRRC63, ITGA7, PICALM, ADAMTS10, SPAG9, ENOSF1, DNM1, EIF4E3, FERMT2, PLEKHG3, MAPK9, PIKFYVE, WASHC2A, ARHGAP32, SEC11A, PKD2, ERICH1, PPFIA2, TET3, BMP2K, LETMD1, AGAP1, LIPA, CPNE1, HBS1L, PXK, SPNS2, RALGAPA1, VEGFA, DNAJB1, MTAP, THNSL2, YJU2B, PHYKPL, TTC31, CENPX, DMPK, HM13, CLDND1, PTPRD, SRGAP2B, CXXC5, SMPD4, BMP1, MFSD12, DNM2, ARAP1, GPR173, TRMT13, EIF4G3, HNRNPUL1, AMBRA1, DPF3, SEMA3B, BIN1, OLR1, ZMIZ1, RBM15, TCEA1, UBXN2B, RHPN1, CYB5R4, DST, DSCAML1, SUCLG1, TRIP6, LDB3, MLLT10, GSN, AMPD3, ZNF808, NBPF9, CYRIB, KMT2C, PHLDB1
Column: 41467_2023_37630_MOESM4_ESM.xlsx-S11_Splicing_Postmortem-gene_name
Caption: Our database search strategy identified **1**  Supplementary Data 1-14

Genes (415): SLC25A13, RAPGEF4, MAPK9, KCNAB2, EXOC7, RBM15, KIF1B, PIGG, PRUNE2, NAP1L4, FEZ2, DPYD, SERP2, PXK, CHCHD7, IFTAP, PPFIA2, ZNF559-ZNF177, AGAP1, ARFGAP1, FGFR2, AMPD3, AKAP8L, RNF149, SHROOM1, KIRREL3, MYH14, NCAM1, UVSSA, GPM6B, AZIN2, ARHGEF1, TSTD3P, TMEM141, DOP1A, LRRFIP2, ILKAP, EIF4G3, SYNGR1, NEK1, PDZD4, GRIN1, TMEM134, SLC6A9, OPA1, AP1AR, NAV3, THEMIS2, PKD1, SLC11A1, RUBCN, SLCO1A2, D2HGDH, ANKRD44, GSN, SRCIN1, CERT1, SPATA13, EP400, CYTH1, KMT2C, CLDND1, RTN4, INF2, CCNL1, PKD2, RBPJ, ZNF808, ZMIZ1, HMGN3, RAF1, KANSL3, PTS, PHLDB1, MACF1, CTNND2, ACSL1, MS4A7, OS9, RHPN1, C12orf76, ATP13A3, NBPF9, CAMTA1, EIF4E3, BAHCC1, LDB2, TPCN2, MYO9B, TMEM50B, MAN2A2, CEP89, ANAPC5, FGD4, MFSD12, EVI5, HLA-DMA, PPP1R3F, ZNF226, PLEKHA6, FERMT2, GGNBP2, APLP2, PEX1, APTX, JMJD1C, FSD1L, MRTFB, TP53TG5, TACC1, USP48, PHYKPL, ERICH1, WASHC2A, MCRIP2, PEX5, SLC35F5, NFYB, PPP1R3E, FARP2, ELP2, DSCAML1, SPNS2, TBC1D9B, SLC38A10, PDLIM7, MFSD6, ARAP1, DMAC2L, BAIAP2, WIPI1, IQSEC2, MLLT10, DST, PGS1, MYO9A, TNS1, NAGLU, SNAP91, AHNAK, PIGN, ITGA7, LRP8, ACOX3, AP1B1, HDAC4, TRABD, NRXN3, ZNF507, ARHGEF7, OLR1, FMNL3, GK5, MGAT1, HNRNPUL1, FRYL, NBPF11, RIMBP2, FLNB, TTC7A, LMBR1L, KCTD17, TNS3, MYADM, ENOSF1, EVL, MTMR1, SYNJ1, ARSA, LRCH3, SH3TC1, AP1G1, COL16A1, UGGT2, PHKB, PLEKHG3, IL17RC, SLC35D2, ATP9B, PTPRS, GARNL3, ERMAP, IL10RB, SMC6, ADA2, PPHLN1, SUGP2, KAT7, AMBRA1, RUFY2, S100A16, ATXN1, TTC31, SEC11A, ARHGAP39, ZNF146, POGZ, PXN, LIMK2, PTPRC, SPART, CD22, SENP7, TMTC4, PCSK6, AHNAK2, PLSCR4, GRAMD1A, ADAM22, ZNF516, ANAPC4, ENOPH1, PPFIA1, SMIM29, MACROH2A1, EPHX2, CXXC5, DPP7, BIN1, ATG13, SEMA6A, NPIPB5, GTF3C5, CPNE1, CTTNBP2, ZFYVE16, PSD3, EGFL7, ACADVL, GSTM2, AOPEP, NFASC, EPB41L2, EVI5L, OFD1, LIPA, BMP1, HBS1L, DTX4, TJAP1, EXOC1, PAXX, MKNK2, ANK2, CENPX, SYNJ2, CYB5R4, RAPGEF3, CYP2J2, CNOT3, CYRIB, DYNC1I1, ACLY, GUK1, CRTC1, CCDC14, TRIP6, SNX22, UBXN2B, PICALM, PIP5K1C, SRGAP2B, LRRC63, WNK2, POU6F1, SYNRG, PCDHGC5, CBS, NOS1AP, ZFYVE28, DOCK10, IFFO1, NACC2, AGAP3, CTDP1, PLEKHA1, CKMT2, BEST1, DPF2, BOC, MARK4, MCCC1, TEP1, MGRN1, VGLL4, RAB40B, TPD52L2, VPS13C, CTSB, DPF3, ZMAT5, LSS, GLUL, TMEM25, HHATL, MAP3K3, ELF1, LRRC37B, FRMD5, VEGFA, PIKFYVE, DNM1, FOXP4, DNM2, LRRC8A, HM13, CARNS1, RHOF, SH3YL1, ZNF638, ACTN4, ZNF384, ARHGAP32, ACAP3, CLASP2, APBB3, TRMT13, TM9SF4, ASPH, USP54, SRSF5, TMEM69, GTF2I, TANGO2, TMEM175, LUC7L3, SUCLG1, SLC35H1, ELMO1, SCARB1, CSRNP2, BMP2K, JAKMIP3, DIP2A, XPO6, TSNAX, ACSBG1, TMEM235, ADD1, TYK2, SH3TC2, TXNL4B, CDC37, YJU2B, FKBP8, AP3D1, EPB41L1, WASHC2C, CACTIN, ZNF83, KIF3A, ATP2C1, NEO1, GMPR2, ADAMTS10, ANKRD36C, DPYSL4, MMP24OS, GAL3ST1, TCF20, TPM3, ARHGAP17, ARHGAP33, PTPRD, INTS10, SRRM2, MTAP, RNF123, RALGAPA1, MTUS1, ZNF532, TANC2, NCOR2, AKAP17A, MINK1, ZNF160, COMMD5, SEMA3B, CEP164, PLEKHH1, NPL, R3HCC1, THNSL2, WDFY3, SMPD4, IKBKB, MBOAT7, INO80E, AP2A1, VEZT, RPAIN, EI24, DAB2IP, FBXW11, DAZAP1, SPAG9, ACSF3, KIF21A, LDB3, R3HDM2, GPR173, PAN3, MFSD11, TET3, DNAJB1, RIF1, MYO18A, LETMD1, TCEA1, WIPF1, RAD52, TRPT1, DMPK, KALRN, DENND3
Column: 41467_2023_37630_MOESM4_ESM.xlsx-S11_Splicing_Postmortem-gene_id
Caption: Our database search strategy identified **1**  Supplementary Data 1-14

Genes (5): TARDBP, SOD1, FUS, C9orf72, VCP
Column: 41467_2023_Article_37630.nxml--Mutation
Caption: For the integrated analysis, we included **1**  Table 1 iPSMN datasets included in the integrated analysisC9orf72SOD1FUSVCP6TARDBPsporadic

Paper: PMC10119258
